Source: Rummagene, which extracts columns of genes from supplementary tables. Genes are given as human symbols even where the study used another organism, and not in the table's order.

Genes (9): MT-ND3 MT-CO1 MT-ND5 MT-ND4 MT-CO2 MT-ND1 MT-CO3 MT-ND2 MT-CYB
Column: ijgm-15-6249.nxml--Gene
Caption: with migraine and control revealed association of 30 SNPs (p<0.05) in the mitochondrial genome (**Table 1**)  List of Mitochondrial Sequence Variations Associated with MigraineCYTBND3ND5COX2ND4ND1ND2COX1COX3

Paper: PMC9316482
